Gene lists read by software from the paper's tables and supplementary files (Rummagene). Names were converted to human gene symbols, whatever the organism studied; row order is not kept.

Genes (5): COL1A2 A2M TIMP1 GAPDH COL1A1
Column: DataSheet2.docx-0-Gene

Paper: PMC12602242
